Source: Rummagene, which extracts columns of genes from supplementary tables. Genes are given as human symbols even where the study used another organism, and not in the table's order.

Genes (8): FCRLB, FCRL5, FCRL3, FCRL2, FCRL6, FCRLA, FCRL1, FCRL4
Column: aging-15-204766-s002.docx-0-Unnamed_0
Caption: cancers. The top 10 enriched terms of other FCRL family genes were shown in **Supplementary Table 1**

Paper: PMC10292877
